Source: Rummagene, which extracts columns of genes from supplementary tables. Genes are given as human symbols even where the study used another organism, and not in the table's order.

Genes (7): C7 C3 C6 CD4 C5 C4A C2
Column: fnsys-14-614691.nxml--Neuro_level
Caption: of age (71% male, 29% female), with chronic SCI are included in this study (**Table 1**)  Usual care and ABRT-scES participant characteristicsC3C4C5C7C8C2C6T1T4

Paper: PMC7813989
